Paper: PMC5620292
Gene lists read by software from the paper's tables and supplementary files (Rummagene). Names were converted to human gene symbols, whatever the organism studied; row order is not kept.

Column: oncotarget-08-68730.nxml--Symbol
Caption: value of members of the OXPHOS complexes I-V. These results are summarized in Table **6**  Prognostic value of mitochondrial OXPHOS complexesNDUFA8NDUFA6NDUFS1NDUFS3NDUFB6NDUFV1NDUFS6NDUFA1UQCRBUQCR6UQCR4UQCRC2COX17COX5BCOX4I1COX6A1COX4NBCOX7A2ATP5JATP5J2ATP5C1PPA1ATP5OATP5EATP5G3
Genes (24): ATP5F1C, ATP5F1E, ATP5MC3, ATP5MF, ATP5PF, ATP5PO, COX17, COX4I1, COX5B, COX6A1, COX7A2, CYC1, EMC8, NDUFA1, NDUFA6, NDUFA8, NDUFB6, NDUFS1, NDUFS3, NDUFS6, NDUFV1, PPA1, UQCRB, UQCRC2
